Paper: PMC4244007
Gene lists read by software from the paper's tables and supplementary files (Rummagene). Names were converted to human gene symbols, whatever the organism studied; row order is not kept.

Column: jcmm0018-1913.nxml--Target_gene
Caption: differentiation, angiogenesis and cancer-related viruses, supporting the proposed tumour-suppressor role of miR-145 in cancers (Table**2**)  The functions and involved pathways of miR-145 targetsIRS-1, IGF-IREGFR, NUDT1ILKDFF45CBFB, PPP3CA and CLINT1TNFSF10SOCS7c-MycFLI1, EWS-FLI1, Ets1(ERG),RTKNYES, STAT1HDAC2PAI-1MUC1FSCN1JAM-ASWAP70HEF1/NEDD9N-cadherinADD3ADAM17SOX9CTGFCatenin delta-1PAK4OCT4SOX2KLF4VEGFp70S6K1N-RASICP4
Genes (20): PAK4 MYC KLF4 DFFA POU5F1 SOX2 SOCS7 MUC1 VEGFA CCN2 ILK TNFSF10 SERPINE1 RTKN ADD3 FSCN1 ADAM17 SWAP70 HDAC2 SOX9
